Source: Rummagene, which extracts columns of genes from supplementary tables. Genes are given as human symbols even where the study used another organism, and not in the table's order.

Genes (193): CLCN5, GNPTAB, GNG7, REM2, TOM1, MPZL3, SULT1A1, ARF3, ELK1, ADRA1D, R3HDM4, ZFYVE1, PIGS, ATP6V0D1, ARL4D, PRKCB, FZR1, DNMT3B, NUMBL, DLGAP4, DACH1, CACNG4, NECAB3, CHM, SBK1, P2RX5, RTTN, WNT10B, RUSF1, CSNK2A2, MAST3, DBP, PMM2, FLOT2, TNFRSF13C, BRCC3, HDIP1, NBEA, PDK3, RTL8C, CILP, TMEM62, TEF, ZNF57, ZNF468, CYP24A1, ZNF77, UBL4A, DUT, ANKEF1, RBM12, NOVA2, SYNE4, MAP3K9, ZNF30, PRRG3, ATRN, EPOP, ZNF106, FXYD7, HS3ST2, PRPH, MGAT5B, FBXL20, ZNF575, UTP4, SYNDIG1, SKOR1, PDCD2L, GALNT9, SVOP, TSPYL2, PPP5C, UPK1A, GLB1L2, DPF1, TMEM266, CCNP, OSBPL8, CRB3, EEF2, LRRC4B, CLEC16A, HAS1, RAD51, STRN4, TIPE1, GJD2, TRAPPC2, CLEC4G, RPRML, VAPA, SLC30A4, RNF112, MTRFR, SLC25A17, PITPNM3, PLPPR2, NLRP2, LBHD2, CDC50B, MAB21L1, NDEL1, PCDH8, KCNMB4, LYSMD4, ATP6V0A1, SLC43A2, XPNPEP2, PEG3, SPIN2B, DENND6B, ATP2B3, ITPKA, ZNF668, PRKACA, RPA1, GP6, FXR2, DGCR6, SUPT16H, SULF2, TLE5, MMD, TLNRD1, ZC4H2, ZNF324, ZNF653, NAPG, ZNF649, FBXO22, SLC35A2, ZNF329, GINS3, URB1, GPR137C, TAFA5, NOP56, ADORA2A, ARHGDIG, ARNT2, INSM1, PNPLA3, IL11, ZKSCAN2, UBE2I, PHLDB3, DEDD2, ADAMTS5, FRY, SREBF2, GGT7, CYB561, GPC3, SAMM50, POLR3F, BRSK1, VAPB, PARD6A, SP6, AREL1, ANKLE2, B3GLCT, CPNE7, DCX, CALB2, ZNF845, NPIPB12, CLDN6, TANGO2, SLC8A3, MAGED4B, GTPBP3, KATNAL1, U2AF1, EXOC3L2, DDX24, KPNA2, ZNF134, CBLN4, MPP1, CLCN4, PTGR3, MYO5A, CMTM4, ACOT4, CPNE6, ZNF48, ARK2N, BECN1, GID4, APAF1, C2CD4C
Column: elife-70779-fig8-data2.xlsx-Raw_enrichment_results-Unnamed_1155
Caption: of the adjusted p-value of each term. See also Figure 8—source data 1 and **Figure 8—source data 2**  Enrichment results of the genes in the consensus module (colored ‘turquoise’)

Genes (194): CORO2B, MARK4, USP7, SHBG, SPATS2, SULT1A2, NDRG4, ANKS1B, ZNF181, PIP4K2B, GALR1, PIK3R2, MSL3, CERS3, EPS8L1, TUBB4A, PNPO, SHISAL1, PEAK1, GINS3, GRK3, HS3ST4, PLD3, ECSIT, AMER1, XRCC1, CA11, MADCAM1, SLC9A6, SBNO1, IGFL4, PGAP6, EBP, PTPRA, DUSP3, ZNF267, PRNP, ADAM21, MYH10, ST13, ADGRL1, DSN1, ARHGAP36, TK1, UBE2S, WNT10B, RGS6, MPHOSPH8, UBE3B, DGCR2, DCLK1, CAMKK1, ADISSP, ZNF575, ISM1, NUDT10, ZC3H12B, DMKN, EIF3C, NRG4, ZNF551, MPPE1, GFOD2, MTHFD1, TLE6, SYT3, PRR36, RASD2, ZNF845, SPATA2L, SLC12A1, USP31, ZBTB45, IL11, SEC23B, COASY, SEPTIN3, CHMP1B, PARPBP, POLE, UBE2L5, TIAM1, DHRS13, GLRA2, LCTL, THOP1, CLIP3, KIAA0753, NETO2, GSS, RTL8B, ZNF584, MZT1, LANCL3, SMIM45, SHANK3, UNC13A, ST8SIA5, BRCC3, CCNDBP1, ENTPD6, KL, PIM2, RMI2, ZNF526, CPEB1, ZNF749, ZNF615, TINCR, BAIAP3, VAT1, SYNJ1, TRPC5, PTGIS, RBM23, SPINT2, CACNG3, G6PD, PHLPP2, ALKBH6, GNA11, SYT1, RAB2B, MEIS2, RDH13, PRRT2, ALDOC, DIAPH2, CALM3, NIP7, PANK2, DCAF11, PDZD4, PPP4R4, GALK2, FAM222B, RILP, ZBTB7A, ELAVL3, ZNF331, FXYD7, FKRP, EIF5, MYZAP, ZNF610, GPR173, RIOX1, RRP1B, PTPRR, MFSD12, BICDL2, KPNA2, NEUROD2, LRRC57, GNPNAT1, TRIM72, CEMIP, DPH1, ZNF689, CBLN2, PCDH20, MAP1LC3A, DDN, VPS39, NPIPA7, DESI1, ACE, NOG, SYNDIG1, DRG2, PNMA1, NPEPPS, SLC47A1, DLGAP4, GNAS, FRY, FAM209B, KISS1R, ALG12, RRAD, DDX3Y, ACYP1, CARMIL2, GABRQ, ARSG, B3GAT1, ZNF74, WNK3, ATP1A3, TTC36, ZNF77, GCHFR, NECAB3, DOK5
Column: elife-70779-fig8-data2.xlsx-Raw_enrichment_results-Unnamed_1156
Caption: of the adjusted p-value of each term. See also Figure 8—source data 1 and **Figure 8—source data 2**  Enrichment results of the genes in the consensus module (colored ‘turquoise’)

Genes (192): PRKCG, DDX55, L1CAM, C15orf61, FOXRED2, GSPT2, EARS2, KCNH3, ITFG1, ZNF441, RAB3A, CES3, TLNRD1, DTWD1, MAP1LC3A, L3MBTL2, SEZ6, MPP3, CREB3L3, NETO1, EDN3, GRIN2A, FAM222B, CLCN7, SREBF2, CLIP3, RNF24, TTC9, LOC122526780, LZTS3, RBFOX3, KLHL1, NT5DC3, NDRG3, LIN7A, SLC23A2, ZNF549, ZNF213, LINGO1, CBLN4, RTL6, ARSG, SOHLH2, FRMPD4, SRXN1, BLTP3B, IPO4, CCDC106, HDHD2, DACT3, ZSCAN29, LDOC1, AP1S2, SEPTIN3, TMEM25, ALDH1A2, PNMA8B, CFAP119, AKAP10, KDM8, ZNF653, KL, TP53TG3D, ZNF529, RHEBL1, RTL8C, TOX4, PARD6A, SEPTIN5, TLE6, TBC1D25, UPK1A, SEZ6L2, AP3B2, ZNF324B, IKBKG, PGAM5, NDRG4, DUT, HTR2C, PJA1, TMSB4Y, OTUD5, PYDC1, HPS4, ALKBH5, MOV10L1, ZNF554, MMP24OS, DGKE, GSK3A, POLR2E, FLOT2, PIP5K1C, NBEA, UBE2S, NDUFAF5, TUNAR, RRP7A, HS3ST4, AFG3L2, ZNF30, SRC, ZNF587B, SULT1A1, PPP1R12C, TMEM35A, FGD1, GOT2, PSPC1, TMED6, KCNH6, HSPH1, BOLA2, ACR, FANCA, TRMT61A, KLF5, CFAP61, ERCC2, EFNB3, MLX, SGSM2, TNFSF9, TBKBP1, SAFB, PYGB, ZNF772, SIRAL2, SPATA2, ZNF410, ATP6AP2, DCAF4, PRR15L, PDXK, SHANK1, LASP1, ENTPD6, ASB7, ZNF821, RHOV, RAB11FIP3, PRMT5, PNMA3, CDC25B, IRGQ, TMLHE, RAE1, GGT7, TMEM266, MYADM, FUT1, FAABTP, PPP2R1A, CELF5, SPRED1, SSTR2, PGAP3, THAP11, SCARF2, SNN, GAS7, GRIK5, HIPK4, ACOT4, GNA11, XRCC1, ATP2A3, SLC1A6, ZNF106, RPA1, HCN2, INSL3, ZBTB25, GIT2, NPAS1, HS6ST2, HAUS2, HUNK, TSPYL2, DDN, IRF2BPL, BMP4, CATSPERG, TGFBR3L, CEP76, NBR1, IQSEC3, NPIPA9, SLC66A2, DNAJC28, NPHS1
Column: elife-70779-fig8-data2.xlsx-Raw_enrichment_results-Unnamed_1157
Caption: of the adjusted p-value of each term. See also Figure 8—source data 1 and **Figure 8—source data 2**  Enrichment results of the genes in the consensus module (colored ‘turquoise’)

Genes (192): ERC1, USP22, UBE2G1, AKAP5, GTSE1, GFOD2, KIF3B, SYT5, MMP24OS, ARCN1, SULT1A4, SBK1, DNASE1L1, TJP3, STARD5, PCSK1N, RBBP7, RETREG3, AP1S2, ZIK1, KCNN1, MACROD2, DDRGK1, ADRA1D, GGN, ZNF69, CHD3, AP5S1, B3GLCT, HSD11B1L, IRGQ, TLE5, TUBGCP4, TM2D3, HOMER2, CFAP410, PTGR3, CACNG8, SLC27A2, GPC3, RTN4RL1, EDC4, MAP2K4, TMEM62, PACSIN2, ZNF843, CTIF, ZNF549, PNMA6A, MAB21L1, BBC3, ECSIT, FLOT2, ATF7IP2, BAG5, PSMD7, NFE2L1, ATP2A2, ZFYVE1, DKC1, MAGED1, FAM161B, GIT1, SPTBN4, DSN1, LRFN3, DEDD2, VPS18, STRN4, PEAK1, CCDC47, PHKB, TXNDC11, ZNF556, MN1, SEH1L, PSMD3, KRABD4, KCND1, COG1, WNK3, FBXL19, AKAP8, POLRMT, GLCE, PNMA1, UBFD1, REM2, LSM14B, FXYD7, NBEA, SKA3, GGT7, ACTR6, ZNF324, MAGED2, PROSER3, MNT, GOT2, ANKRD24, CALM3, NUP50, NALF2, GART, ZNF382, RBFA, ZNF628, DHDH, EIF3C, SNAPC2, PIGQ, GSG1L, KLHL13, KLK7, TRHDE, CDH8, ANKLE2, CELF5, RAE1, PPFIA2, MIS18A, COPS2, TUBA1B, RANGAP1, HSP90B1, SKOR1, DACH1, PRPF40B, MMP24, RNMT, GNAS, CBARP, NAPB, KCTD13, CES4A, AKAP1, CBX8, TSLIG3B, CDH24, VPS35, FZR1, GMPR2, MRPL10, GINS1, ZNF540, CACNG7, GDE1, GNB1L, BLCAP, ARL4D, SPRY3, SPIRE2, LRRC57, SSTR2, TNFRSF13C, ZNF610, LASP1NB, MED31, PLCXD1, CDS2, ZNF582, RTN2, PDE4C, TERF2, LYPD5, ASMTL, DHRS13, MAP3K9, CIC, ZMYM3, MPP2, PVALB, RORA, CIPC, MIEF2, OR1F1, SCRT2, MCOLN1, CDKN3, AFF2, SMIM10L2A, MAPK8IP3, C14orf132, BCAS4, ARMCX1, PI4KA, CCNA1, ZNF814, IDH3A, UCHL3, RHEBL1, CCDC92
Column: elife-70779-fig8-data2.xlsx-Raw_enrichment_results-Unnamed_1158
Caption: of the adjusted p-value of each term. See also Figure 8—source data 1 and **Figure 8—source data 2**  Enrichment results of the genes in the consensus module (colored ‘turquoise’)

Genes (192): ZNF410, DHRS13, XBP1, MEX3B, RBBP7, CDH8, BEAN1, IDH3A, GCH1, MPHOSPH8, SRC, ADNP2, ZNF526, ATP6AP1, ZNF263, GSS, EPX, WDR44, MAST3, TUBA1B, RAP1GAP2, ARHGAP44, SGSM2, ARHGAP35, ZNF416, PMEPA1, NONO, SLC25A15, PPP6R1, MZT1, GSKIP, GNPTAB, RBM23, SIPA1L3, MAB21L1, SCN4A, DACT3, HAUS2, MEIS3, ASMT, RGS6, GNA11, REPS2, MSL1, ZNF69, TRMT6, SHD, THUMPD1, DTWD1, TRPM2, SIRAL2, MCAT, MAZ, RAB37, KCNG2, ZFY, AFF2, SLC6A4, SNAP29, FGF9, KCNAB3, KCNC2, LSM12, FZR1, RASGRP1, STX1B, COG1, TEF, FGF22, C20orf203, CACNG8, CHAC1, CERK, ORC6, SLC5A3, DDX28, MC1R, KIRREL2, DNAAF9, MMP24, PAFAH1B3, LTBP4, GRIPAP1, RUSF1, CTXN1, TP53BP1, FLRT3, BOLA2, ZC3H7A, BTBD1, EFNA2, ELL, DDX6, ZNF222, GLG1, DYM, RAB40C, DUSP3, LONP1, CBX4, EDN3, TPM1, PNMA6F, ZNF528, ZSCAN1, DCLK1, SPAG4, PANK2, SLC35A2, KIF23, MBOAT7, KBTBD6, UBE2Z, ZNF57, PIP5K1C, WIZ, BRSK1, RNMT, TTLL1, SPTB, TMEM185A, PRPH, KLK10, SEPTIN3, HNRNPL, WNT5B, ARSL, LONP2, STAC2, ZCCHC3, ANAPC7, TPX2, SYNE4, TGM1, SS18L1, ARHGDIG, SLC9A5, FAIM2, PPP1R13B, URB1, NOB1, PRNP, ZDHHC22, FAM156A, TRO, DNAJA4, KCTD17, ZNF223, LMO7, CLEC4G, MOCS3, COQ6, SPNS2, CORO2B, FRY, C17orf100, SACK1G, GIT1, LHB, SBK1, ZFR2, ZNF519, HPRT1, DOC2A, KCNJ12, FGD1, EDC4, PPP1R3E, GLT8D2, EIF3C, USP11, DCTN5, RTL10, ZSCAN29, SLC6A15, SYNDIG1, CCDC106, RIOX1, OPA3, NPHS1, SP6, ARMCX3, FAHD1, GABPB1, ZNF567, NNAT, ZNF667, MPP1, TEKT5, FAM110A, TUBG1, ZNF878
Column: elife-70779-fig8-data2.xlsx-Raw_enrichment_results-Unnamed_1159
Caption: of the adjusted p-value of each term. See also Figure 8—source data 1 and **Figure 8—source data 2**  Enrichment results of the genes in the consensus module (colored ‘turquoise’)

Genes (189): POLRMT, FBXL14, SACS, RHBDL1, PARPBP, TVP23A, SLC27A2, ATCAY, MEIOB, NHS, NPAS1, ZNRF1, NRSN2, ATP2B3, YBX2, REX1BD, MBOAT7, NF1, CHAF1B, CELF5, KLF5, MAGEH1, SULT1A2, LRRC37A3, EXOSC6, TXNRD1, STRN4, PSPC1, FBXO27, TNPO2, GPN3, ADAMTS10, MCAT, LRRC36, RTL8B, LIN7B, TP53TG3D, ARSF, BRSK1, DMXL2, CORO6, FAM161B, PIK3R2, SEZ6, HRH3, TUBB3, P2RX5, MLLT1, WDHD1, RAB22A, SLC22A17, CITED1, CLIP3, MYCBP2, ZNF41, PIP5K1C, ZNF329, CMTM1, ZNF519, CHP2, DPF1, FSIP1, SCARB1, TM9SF4, ZNF563, WIPF2, LIPG, RSL1D1, ARSL, ZCCHC12, BLCAP, REXO5, TFE3, RBM12, MMP24OS, EFL1, TDRD9, KBTBD6, OSBPL8, SLC66A2, SOHLH2, TMEM185A, TSPAN19, ARMCX2, GSK3A, UBE2S, B9D1, ACOT4, IGLON5, REPS2, PRRG3, AP1M1, PCSK2, CERK, KL, DCLK1, SPATS2, ZFP28, NFE2L1, N4BP1, PHOSPHO1, ALOX15, CDH24, CSDC2, ZNF530, BOLA2, TM6SF1, EPN1, RACGAP1, RAB37, KBTBD7, KREMEN1, ZSCAN18, LILRB5, APMAP, ZNF229, UPK2, ARVCF, TUBGCP4, KIRREL2, ATRN, ZNF77, SLC23A2, ZNF668, TCF20, FSD1, SPAG4, HROB, TUBG2, ZFP64, PRR19, RTL5, MAGED2, ZNF28, PGAP6, DCAF4, MPP3, ESCO1, TSPYL2, SUMO3, CHP1, ESRP2, SGSH, REXO1, TJP3, RNF24, ZNF233, NAPA, MNT, GDI1, CABLES2, TLCD3B, GPX2, KCTD2, ELAC2, RABGGTA, TMPRSS6, LENG9, PIM2, BMP2, DNMT3B, TIGD7, NOS2, HDIP1, ALOX12B, NR2E3, ALG12, TTI1, VRK1, SNPH, MAP1A, RNF43, SYNJ1, SULT1A4, TMEM62, CA12, PRR36, DNAJA4, PALM, TMEM63C, TTLL12, PRPH, QPCTL, FBXL20, CRABP1, SLC7A4, NUMBL, LIN52, PRRT2
Column: elife-70779-fig8-data2.xlsx-Raw_enrichment_results-Unnamed_1160
Caption: of the adjusted p-value of each term. See also Figure 8—source data 1 and **Figure 8—source data 2**  Enrichment results of the genes in the consensus module (colored ‘turquoise’)

Genes (188): RASL10A, PDZD4, CDIPT, RRP7A, PGRMC1, EEF2, VAPB, OBI1, NNAT, SENP3, SLC6A4, LRRC37B, TNPO2, MATK, ZNF592, ZNF180, RTL8C, RAI2, CRTC1, NEUROD2, OTUD5, CACNG5, SNAPC2, SIM2, PNMA3, ASPG, SIPA1L3, SENP8, SLX9, SREBF2, PRKCB, GID8, CCR10, NHS, NBEA, MAPK3, COX10, ZSWIM9, SYNDIG1L, NXPH3, AARS1, ZFYVE1, ALOXE3, CPEB1, FBXO34, NOP9, GABPB1, ALG12, ZNF134, DNAJC28, FZR1, CHRNA5, SULT1A1, KCNH3, SKA3, ZNF628, RBM12, MMP24, NT5DC3, CCDC120, NECAB3, ZNF567, ASIC1, GIT1, AKAP10, CLEC16A, LRFN1, RAB11FIP3, LYSMD2, PHOSPHO1, NLK, ZNF317, SPATS2, PNMA1, KBTBD7, WDR24, SOHLH2, SLC7A6, PPM1E, AP1G2, CAMKK1, SSTR3, ASB16, ZNF174, FAM216A, RDH13, CIC, CCNA1, VPS35, HERC1, SYNGR3, ZNF285, TMEM191C, DMWD, EID3, ENTPD6, SYNE4, ZFP92, ZNF544, GPR176, SPIN2B, DNMT3B, MAGED2, TRIB3, PALM, CRABP1, ESCO1, KLF16, SPINT2, CCNDBP1, SLC37A4, GLCE, UBL4A, ZFP1, BBC3, RBFA, PYDC1, TANGO2, NETO2, CMTM4, ZNF667, GSPT1, RTF1, NLRP2, MPPED1, RAB15, BCL11B, CPAP, KITLG, POLR3F, MPND, NLGN4X, C19orf73, SLC35E1, SLC32A1, FKBP1A, SLC7A8, PSPN, DEF8, TMEM145, NPIPB12, SLC26A11, IL11, CYP24A1, GLTPD2, RTBDN, ZNF529, UCHL3, CITED1, SLC23A2, CDS2, COQ6, USP51, MYO5B, SYT1, TLE6, STS, EGLN2, ADISSP, MTRF1, PHF20, RAP1GAP2, ZNF470, BRI3BP, CBLN1, LRTM2, MISP, TTLL12, NGB, PDZD9, HSD11B2, FKRP, REX1BD, ZNF468, TP53BP1, CDC6, PLA2G15, MPP2, TJP3, NEXMIF, MOV10L1, HAS1, CKMT1B, ELK1, FADS6, PLCB1, RMC1, JPT1
Column: elife-70779-fig8-data2.xlsx-Raw_enrichment_results-Unnamed_1161
Caption: of the adjusted p-value of each term. See also Figure 8—source data 1 and **Figure 8—source data 2**  Enrichment results of the genes in the consensus module (colored ‘turquoise’)

Genes (190): DOK5, VSTM2L, TMEM143, MEGF8, PPP1R3E, KRT23, NOPCHAP1, ZNF382, CDS2, CACNA1C, CCDC188, DLGAP4, MINK1, PPTC7, TNFRSF13C, SEPTIN6, KCTD2, ZSCAN29, SELENOV, RPTOR, RMC1, HES7, DKC1, EEF2K, MAP1LC3A, TMOD2, MOV10L1, ZNF229, LTBP2, IFT38, IL34, HS3ST3B1, PGAP3, CNTNAP1, HSP90B1, TLE5, ZNF132, PLPPR3, SYT5, ADARB1, ZKSCAN2, KPTN, SIRPB1, GNAS, ZNF567, RTBDN, HEATR3, HYOU1, MAZ, CACNG4, LIN7A, TMEM59L, NXPH3, CHRNA5, ERVK3-1, STRC, NEFH, ATP8A2, TMED8, FGF9, HLCS, SLC6A4, TRO, NYNRIN, SMIM10L2B, USP22, RASGRF1, LIN52, RAI2, ZNF845, ZNF615, ZNF630, JPH4, SEC23B, SCRT2, PVR, NECAB3, MYPOP, SLC25A15, RIOX1, CSNK1G1, PYGB, FAAH2, CCNA1, SPAG4, ZFP28, KCNH3, SEZ6L2, SCML2, ATP2B1, SHROOM2, PGK1, ZBTB7A, NPAS1, MTRF1, PACSIN2, AACS, EEF1A2, PRPF40B, PANX2, MISP, DPF1, UBE2L3, CTXN1, MED26, SMARCD1, CSNK1G2, DMXL2, DNASE1L1, UBXN6, ZXDB, ZNF559-ZNF177, UBE2S, RYR1, WDR45, RMI2, SHISA9, ZNF410, PKD1, LMO7, SULT4A1, ZNF551, CA7, SLC25A23, ATP2B3, PABPC1L2B, CHRNA4, FXR2, NTRK3, HOMER3, GGA3, GART, NF1, ORC6, LSM12, MAST1, GP6, CYP46A1, ZNF843, CDC25B, SLC35F4, CYP2A6, ZNF829, KCND1, SMIM17, PDXP, TRIM37, C2CD4C, PARP6, PRMT7, PDZD4, SPOP, MBD1, RHBDL3, P2RX5, FBXL16, ATP2A3, TMEM145, MPPED1, GPHN, DCLK1, NDRG3, TMEM97, TTC39C, PIP5K1C, ITFG1, ZNF48, ZFR2, TMUB2, PAK5, VAT1L, MATK, ITPKA, PIGQ, NDFIP2, MAP1A, BEX5, SLC7A6, PPFIA3, ATP6V0D1, LRRC49, TMEM179, RDH13, AP3B2, EIF2AK4, BOLA2, CCDC106, ACTR5, CHGB, VWA8
Column: elife-70779-fig8-data2.xlsx-Raw_enrichment_results-Unnamed_1162
Caption: of the adjusted p-value of each term. See also Figure 8—source data 1 and **Figure 8—source data 2**  Enrichment results of the genes in the consensus module (colored ‘turquoise’)

Genes (190): TOMM40, GNA11, MAGIX, CDYL2, GNG13, KCTD13, POLR3E, SEMA6B, SLX4, FKBP4, BECN1, HOMER2, MRTFB, RTN4R, SOHLH2, PRPF40B, CPAP, ZNF829, CAPN12, PANX2, AURKA, YPEL1, STXBP6, MAGEH1, ARMH4, SLITRK1, TRMT6, DET1, RDH13, G6PC3, ZNF585A, PPFIA2, SCML2, RRAD, FAIM2, FAM110A, MPP1, AP5S1, PRRT2, DYRK1A, PNCK, TFE3, ATP6AP1, EPN1, LTK, BAIAP2, GGT7, EIF2S1, NANP, ACOT4, TMED3, NDRG3, ZNF835, BTBD2, MSL3, THOC5, MEGF8, ZSCAN1, SMIM45, TTLL1, SLC5A2, FARSA, C17orf75, KLHL26, SMPD3, CAMKK1, LRRC37B, PSMD3, ATXN7L3, CHRNA3, RAB40C, DENND6B, SLC24A3, SRC, PCBP3, THAP10, ZC4H2, RBM12, DHRS2, SUGP2, PHLPP2, SAMD15, TUBB4A, RAB26, FAM161B, GRB2, ANKRD24, PPP2R1A, VWA8, TOX3, UBE2G1, SLC5A3, FAM117A, MYCBP2, TTI1, HDIP1, CACNG1, SNN, PPP1R16B, DBNDD1, C12orf75, HS3ST4, SLC22A17, EDN3, CKMT1A, SLC17A7, EFNB3, ELAVL1, OCEL1, AZU1, SLC25A15, LEO1, ZFR2, PIF1, CUX2, R3HDM4, TMEM132C, STMN3, CYP2A7, ZNF286A, KCNJ12, CSTF2, KCNQ2, VPS11, SHC2, ATCAY, CLCN4, ARIH1, PNPLA3, EML1, C17orf107, NUDT4, PNPLA5, MAP1LC3A, ANKRD29, JPT1, PRMT7, ZNF470, PDYN, NAPA, BBC3, PPIP5K1, TMSB15A, DYRK1B, KBTBD6, GLT8D2, CABYR, KRT17, NOVA2, CFAP119, SYT5, RHOXF1, GGN, TBC1D25, ZBTB45, DISP2, SPOP, SULT1A4, RNF6, NF1, CDKL5, SYNDIG1L, ZSCAN22, MAST1, ZNF331, TUBGCP4, GCAT, SMIM10L2A, PFAS, ZNF628, LYSMD2, VMA12, AMER1, ZNF567, DNASE1L1, AREL1, CTCF, GDPD1, PVR, TJP3, CEP170B, SYNGR4, XRCC1, SKA1, PIN1, PABPC1L2A, ANKEF1, PHKB, LETMD1, DGKH
Column: elife-70779-fig8-data2.xlsx-Raw_enrichment_results-Unnamed_1163
Caption: of the adjusted p-value of each term. See also Figure 8—source data 1 and **Figure 8—source data 2**  Enrichment results of the genes in the consensus module (colored ‘turquoise’)

Genes (188): SBF1, USP51, TOMM40, ZFP90, DSN1, DEGS2, BTBD1, FAM117A, BAHD1, EVPL, POLRMT, NUP50, PSMC4, ZNF829, RPGRIP1L, SYP, FARSA, MAPK6, AR, CDIPT, MAZ, CDR2, MMP24, RPAP1, CASKIN1, LTBP2, TRMT2B, CCDC120, COQ6, PANK2, NLK, NAP1L2, RHOT1, PPP6R2, BRAP, MTFMT, TTC19, TP53BP1, CCDC106, SHD, TXNRD1, RSPO4, DCC, KCNJ14, PSMD11, PNMA8C, RAB39B, PHLDB3, TNFSF9, TMEM229B, MESP1, YPEL2, CCNA1, PRPS2, GGA3, CHAF1B, CRNKL1, PVALEF, ZC3H12B, CDK8, ZSCAN5B, ZNF821, PEG3, ZNF585A, ZSWIM9, ZNF569, HAP1, LRRN4, NETO2, DGKH, RRP7A, ZSCAN18, LEO1, RASGRF1, RUSF1, PDHA1, HCN4, ADAMTS10, MEIS3, PSMD12, B3GALT5, ZCCHC3, ACYP1, SCAF1, CSRNP2, NR2E3, CELF5, SPNS2, NUAK1, SLITRK5, DPAGT1, DNASE1L1, HNRNPL, TXNDC11, SCARF2, ALKBH1, STK35, CSTF1, EPN1, KAT7, N4BP1, MYADM, TTLL12, DACT1, BORCS8, GDI1, SACK1D, PPP6R1, ZNF574, ZNF521, LSM14B, RHBDL1, RAD23A, WDR76, ATP6AP1, AKAP11, SMPD3, EEF1A2, AP1G2, TTC39C, RACGAP1, WDR13, RUNDC3A, CLPTM1, PPM1F, SLC6A15, ATP8A2, KBTBD7, CES3, TMEM255A, PHF20, MCTS2, ARNT2, GLT1D1, EPS8L1, CKMT1B, BLCAP, TRAP1, FAIM2, HDAC5, CDKL5, IRGQ, NOVA1, AP3D1, CARMIL2, OBI1, SLC32A1, AHNAK2, DOC2A, DNAJC5, GALR3, RANGRF, NF2, ZNF610, ATP2A3, MATK, DOC2B, MRPL42, VAT1, CACNA1H, KBTBD6, CHD3, SLC9A5, ARMC6, SLC9A6, HCCS, CENPN, SMIM17, MSL1, CAMTA2, PARN, SHFL, PTPRS, ITFG2, NMRK2, STX1B, GPRASP1, PNMA1, SAMM50, CARMIL3, MMP24OS, ZNF584, SNAP25, MED16, BABAM1, KISS1R, GSG1L, COL6A1
Column: elife-70779-fig8-data2.xlsx-Raw_enrichment_results-Unnamed_1164
Caption: of the adjusted p-value of each term. See also Figure 8—source data 1 and **Figure 8—source data 2**  Enrichment results of the genes in the consensus module (colored ‘turquoise’)

Genes (188): JPH4, SLC35A2, MPPED1, TOP1, KCNN4, PRMT1, FGF22, NRIP2, MAP1A, ASIC1, RPH3AL, POU6F1, SORD, ARG2, MCAT, CDC6, R3HDM4, MMP24, MYADM, LIN52, ZC3H7A, SLC25A15, PPP1R37, TMEM74B, PPP6R1, PSMD7, RAD51, SBK1, RNF24, FTCD, ZFP90, ZNF304, EEF2, WARS1, RACGAP1, KBTBD7, NACC1, TSPAN19, CACNG7, CACNA1F, PJA1, TPX2, CALR, SPIN2B, DAAM1, DLGAP4, PRPS2, LRRC36, NRSN2, BCL2L10, ATP6AP1, SLC8A2, VSTM2L, ITGA3, CYTH2, KLHL10, HROB, FZR1, C1GALT1C1, FGF13, NBR1, TMEM143, ABHD8, SENP8, TMC2, DHX40, PRRT2, SH3KBP1, ADCY9, ZNF667, SAFB, MAPK8IP2, RNF6, POLR3B, FAM209B, KAT7, TM6SF1, HS3ST2, TIMM8A, CABYR, CPNE6, MESP2, INPP5J, TPSB2, ENOX1, RINL, CLPTM1, KPNA2, BMP2, ESRRB, ISM1, TRAPPC2, KLHL22, WASF3, ZNF546, SS18L1, SPAG4, MBD2, ZNF317, ZFY, KCNAB3, SLC9A5, AR, UBL4A, HECTD4, MPND, KRABD5, ZNF875, YJEFN3, MYBBP1A, EVPL, CBLN1, JSRP1, ZNF668, SIM2, VPS39, MTRF1, UNC119, STMN3, JAG2, C2CD2L, NOMO1, SEL1L, TCEA2, LRFN1, ANKRD54, MAPK6, ZSCAN5B, SYP, GNAZ, BRSK1, EID3, UBE2G1, NCAN, ZNF329, MCOLN1, ZFR2, ACYP1, FAM171A2, CENPV, PRDM15, PARD6A, MINAR1, PDHA1, CEMIP, PNMA8B, PPP1R16B, AKAP11, NDFIP2, GEMIN7, GPRASP2, ZNF410, GALR2, INSM1, C17orf75, ANGPTL6, NTN4, FSCN2, VMA12, SEZ6L2, TMEM132D, CDH13, GTSE1, TAF4B, ITFG1, STRN3, CDH3, CHIC1, FBXL16, NPTN, RTL6, DCT, ZNF575, EPN1, ZNF132, NDEL1, CDK5R1, CBARP, TLCD3B, MLST8, RHBDL3, SBF1, FTO, ZFP3, DEDD2, ZNF835, CKMT1A, PDCD7
Column: elife-70779-fig8-data2.xlsx-Raw_enrichment_results-Unnamed_1165
Caption: of the adjusted p-value of each term. See also Figure 8—source data 1 and **Figure 8—source data 2**  Enrichment results of the genes in the consensus module (colored ‘turquoise’)

Genes (183): TMUB2, CALM3, EID2B, ZSCAN2, TM6SF2, HACD3, ARHGDIA, TAFA5, INSYN1, ASIC1, KCTD1, TMEM132E, HRH3, PHKB, ZNF267, ALOXE3, LRRC36, CDIPT, CDH3, TTLL12, ICAM5, SLC37A1, ARSG, GNB5, NALF2, ESRRB, USP31, ARNT2, PI4KA, SRSF6, WDR25, TRAPPC2, CACNA1F, TASP1, GALR2, NUP50, RDH11, TLNRD1, KCTD13, ZNF385C, DZIP1, RBM12, PIGS, G6PD, GNG13, PPIP5K1, DUSP3, ZNF780B, NMRK2, CAMSAP3, OR7D2, SYNGR4, EIF3L, RSL1D1, ZNF324B, DUOX2, TMX4, CACNG8, JKAMP, OPRL1, GDI1, NDRG3, KISS1R, IER2, HLCS, ZNF48, XRCC1, SMARCD1, BCL2L10, FLRT2, CORO7, DHRS2, HSD11B1L, ACTR5, AMDHD1, RPH3A, CNKSR2, BEX1, NKPD1, NOPCHAP1, EFNA2, UBXN6, GRIA3, RIC8B, LYPD5, ZNF549, UBE2I, BLOC1S3, FAM161B, NUP88, FBXO27, ADRA1D, ZNF570, KPTN, SACK1D, HEATR3, CDK8, MEIOC, SLC32A1, ITGA3, WDR76, MYH10, DCAF11, PGP, RAB27B, RAD23A, TANGO6, DRG1, ZXDB, GPR12, GNAO1, SNPH, NECAB2, IL11, SAMD14, SLITRK1, RNF157, UBE2S, SIPA1L3, RHNO1, PMEPA1, CILP2, ZFP28, TRIB3, GFOD2, MFSD12, PPP1R37, PSMD11, ARMCX3, SYNDIG1L, ZBTB7A, NAPB, GLG1, BCR, ZNF106, ZNF521, ZSCAN5A, ZNF287, SULT4A1, TRIM72, AP1S2, HSD11B2, SERP2, HINFP, LINGO3, PLPPR3, ZNF582, PIM2, SLC16A2, USP27X, PCNT, RIMBP2, KITLG, BTBD6, CPT1C, DDA1, LIAT1, ALOX15, AP4S1, CLTC, GSK3A, KBTBD7, SPNS2, ZNF774, SHANK3, IRF2BPL, SH3KBP1, LMTK3, KRT222, NOP56, VWA8, ENOX1, XKR7, AFF2, CELF6, SLC4A8, PDXDC1, PEG3, GCHFR, DNAJC5, ERVK3-1, ZNF569, SULT1A2
Column: elife-70779-fig8-data2.xlsx-Raw_enrichment_results-Unnamed_1166
Caption: of the adjusted p-value of each term. See also Figure 8—source data 1 and **Figure 8—source data 2**  Enrichment results of the genes in the consensus module (colored ‘turquoise’)

Genes (184): TMPRSS9, IRGQ, EIF3C, RAB40A, LIG3, KLHL34, MTRF1, MAFG, CARMIL3, LETMD1, RTN1, SERP2, SNAP29, MAP3K10, PTRH2, ABCG4, ADAM11, ARIH1, ACTR5, ANKRD24, ACTN1, WASF3, PLCB1, OTUD5, SULT2B1, CIC, EEF2, CDH2, BEGAIN, ARHGEF9, CCDC144A, SEZ6L2, KRT23, PPP1R16B, ZNF470, AP1S2, STARD5, USP12, MARK4, PRR36, DACT3, AKAP6, MPP3, IRF2BPL, RRN3, SULT4A1, KCNH4, ALG12, RBBP7, KCTD1, PIP5K1C, BAIAP3, LTBP2, ZNF324, IER2, PWWP3A, HS6ST3, PKNOX1, SSTR2, PHF20, XIAP, IL17RA, TRIM69, KCTD4, ZNF559-ZNF177, IPO4, ACR, GEMIN4, PRPSAP1, PPP1R3F, RAB22A, THAP11, ZFP1, C12orf75, RPAIN, TMSB15A, GALC, ELK3, ZGLP1, EARS2, HAS3, CNKSR2, TIMM50, CSNK2A1, ADORA2A, SMARCD1, ZIK1, EIF4ENIF1, NAPA, TOX3, CACNA1A, GNB5, PRNP, TINCR, MACROD2, AMFR, MYBBP1A, PNPLA5, RLIM, LRRC57, DPF1, NUDT4, ZNF667, UBE2S, AZU1, PPP1R9B, LOC102724200, GTPBP3, SCN8A, MBOAT7, FAM222B, UNC119, MMP17, ZNF222, SLC16A8, BLOC1S3, CEMIP, DLG3, CDIP1, GSPT1, ZNF592, HES7, POLR2E, STOML1, TANGO6, CACNA1H, ABTB3, ZNF540, LONP2, CIPC, SYNDIG1, DOC2A, GLTPD2, DKC1, PYDC1, CFAP119, PTPRA, UNC45A, FKBP1A, SLITRK5, PBX4, DYRK1B, SIRAL2, DSN1, HSFX1, MAP2K1, RNF157, NUDT10, YJEFN3, GRIN2D, DYRK1A, L3MBTL1, ZNF628, CDK5R1, CABLES2, RNPS1, DLGAP4, TOP1, ZNF512B, DGKH, TMSB4Y, HSDL1, RHOV, ZNF582, IKBKG, WDR7, CKMT1B, ZNF772, DTX1, GAS7, ZNF584, TSPAN9, TP53TG3D, CTCF, ATXN7L3, DNMT3B, MYO5A, COQ6, CRIP2, AP2A1, PLCXD1, LONP1, SHF, HSD11B2
Column: elife-70779-fig8-data2.xlsx-Raw_enrichment_results-Unnamed_1167
Caption: of the adjusted p-value of each term. See also Figure 8—source data 1 and **Figure 8—source data 2**  Enrichment results of the genes in the consensus module (colored ‘turquoise’)

Genes (186): ZNF562, NEXMIF, KLHL34, CBARP, VPS18, NDRG3, EXOC3L2, MINK1, ZNF830, MAP1S, GPR12, GNAO1, CRK, FBXL19, SLC23A2, PAFAH1B3, OXGR1, ADAT1, HAUS2, UNKL, ZNF843, DCAF12L2, HAS3, MRPL42, PRDM4, ZBTB45, SELENOV, TTC9B, ZNF223, SYAP1, ACYP1, ABCA3, TLNRD1, ZNF229, PRDM15, ISLR2, HCN4, NUDT21, PISD, UBOX5, CIPC, PLD6, DZIP1, SIPA1L3, CYTH2, MMD, VAMP2, MPP2, BMERB1, NUAK1, PLCB4, GMPR2, PPP1R16B, MLX, ATF5, DKC1, VSTM2L, ZNF134, AMER1, REPS2, ZNF416, ADAD2, TTC8, FLOT2, ARPP19, SIAH3, RNF26, DBP, TLCD3B, KRT17, ASMTL, DDX54, ULK1, CCDC106, CSRNP2, ZSWIM4, SACK1D, CA4, ARMCX5, ASIC2, NUDT11, ZDHHC22, UBE2O, PSPN, P2RX6, SAFB, MRTFB, PITPNM3, PNPLA3, VAPB, MOV10L1, SIRPA, GID8, APC2, MPP1, UPB1, LAMP5, ST8SIA3, MAP1LC3A, EPB41L1, NLGN4Y, SRP54, SIX4, TEDC1, DLK1, BOLA2, PTPRT, TJP3, ALDOC, EFTUD2, ALOX15, MEX3B, RUNDC3A, U2AF1, LETMD1, VPS35, PRMT8, MAP3K10, SHD, CACNA1A, ALPK3, RASL11A, ZNF14, CARMIL2, PDE4A, BAIAP2L2, VWA8, CDK17, RCCD1, MED16, ATP6V0D1, FOSB, SRXN1, PCSK2, N4BP1, FIGNL2, ERICH6B, RAD51D, LOC102724594, PEX26, DIRAS1, XYLT2, LCTL, GALNT16, SORD, LENG9, MARK4, AKAP11, NOTUM, ZSWIM9, PBX4, EPN1, ZNF324B, TOX2, ZMYM3, SCO1, CDH2, B4GALT6, GLYR1, STRN4, ZFP28, CPNE6, CD99L2, KCTD13, KCND1, ZBTB7A, ZNF667, EDC4, MBTPS2, TGFBR3L, TCEA2, LIN52, PLCXD1, COG1, SPINT2, APMAP, UBE2I, UBFD1, USP27X, MYO5A, SMIM17, CKMT1A, PNPLA5, AFG2B, GTSE1, CHTF8
Column: elife-70779-fig8-data2.xlsx-Raw_enrichment_results-Unnamed_1168
Caption: of the adjusted p-value of each term. See also Figure 8—source data 1 and **Figure 8—source data 2**  Enrichment results of the genes in the consensus module (colored ‘turquoise’)

Genes (185): FKRP, WFDC1, TTC9B, MEX3B, TGM1, RTL5, TMEM184B, NPTN, ESRRB, HSD11B1L, EFL1, SEZ6, APAF1, BAIAP3, ZNF470, TMEM62, VAT1L, POLR3F, ZDHHC15, ZDHHC22, SCRT2, PRR19, TMEM132E, WSCD2, EPN3, UTP4, ZNF229, RAB37, NONO, SNAPC2, CDKN2D, NHS, LAMP5, SLC7A4, PWWP3A, RETREG3, RBM11, PARD6A, KCNC3, GLTPD2, ZNF324, CATSPERG, CSRNP2, DPF1, RAC3, MARK4, CDS2, KCNN1, PRC1, USP12, CLCN7, ZNF671, CHTF8, ZSWIM4, NEDD4L, ABCC1, NNAT, PVR, PALM3, MAZ, PSMC4, BRCC3, OCRL, DOC2A, PARN, ARPP19, APPBP2, SLC43A2, ZCCHC3, HTR2A, ZC4H2, RITA1, DDX28, ZFP28, INSM2, TUBA8, ZSCAN5B, HIPK4, RBBP7, DLG4, CBLN1, PNMA6A, AMFR, CYP1A1, RAB9B, RAP2A, MYZAP, GRIN2D, LIG3, NAGPA, AAGAB, USP2, RTL1, ACVR1B, CHAC1, ADPRM, EPN1, MAPK3, AFG2B, SLC5A2, PNPLA3, FUT1, GRK3, LSM12, CARMIL2, DCTN5, ZNF14, FLT3, SHISAL1, GSPT2, GRIPAP1, GNAS, SLC25A23, OPRL1, PUS1, FLCN, NTRK3, STK35, PTCHD1, GAREM1, TMEM63C, FAM171A2, ZNF835, OGFOD1, CYGB, HS6ST3, MPP1, RTN2, ERCC2, SLC38A6, SMPX, STX1B, ASMTL, NUDT11, NIPA2, SLC37A1, SLC30A4, GDAP1L1, RDH13, ORC6, DEPDC5, C17orf107, CCNF, PDXK, NLE1, THOP1, PYGB, NTN4, GPRASP1, TDP1, PARP11, FASTKD5, HAP1, TBC1D22A, NLRP2, WDR76, PAK5, R3HDM4, NMT1, ATCAY, FSD1, DLGAP4, CHRNA4, POLR3B, SULT2B1, ANGPTL6, NOG, ZNF682, GGT7, DGKH, TOP1, PLK5, PANX2, ENOX1, ZNF154, SLC39A9, TMLHE, ANKRD24, POU6F1, SYNDIG1L, ACTR5, FLOT2, PFAS, DCAF11, SHROOM2
Column: elife-70779-fig8-data2.xlsx-Raw_enrichment_results-Unnamed_1169
Caption: of the adjusted p-value of each term. See also Figure 8—source data 1 and **Figure 8—source data 2**  Enrichment results of the genes in the consensus module (colored ‘turquoise’)

Genes (183): SUCLA2, LOC102724594, ZNF93, CCNP, LZTS3, DGCR6, GINS1, ESRP2, RNF152, TLCD3B, EPS8L1, C15orf61, RBBP9, ZNF668, ASPHD2, TRMT6, TEDC2, SPINT2, PNMA6F, GALNT9, HDIP1, RSPO4, RILP, KRABD5, MEIOC, GSS, CCNDBP1, NDRG3, TMLHE, MAPK8IP3, TUBG1, RTL6, GATD3, CDC50B, POLR2E, NPIPA2, REPS2, ANKS1B, OPA3, SBF1, YWHAH, SLC30A4, ARSL, LMAN1L, ZGLP1, MBTPS2, UBE2L3, TULP2, NMRK2, TAFA5, ZSCAN1, NRSN2, IPO4, USP25, CARM1, NOMO3, RIC8B, CCND2, EFL1, MAGED4B, NHSL2, PTPRT, CTXN1, ZNF671, MAP2K4, GPRASP3, MAGEE1, DUS1L, CRB3, TMEM145, ZBTB45, LTBP2, JMJD6, CACNA1G, ALDH1A2, ZNF180, XPNPEP2, KLHL10, NUDT21, CHP2, IPO5, PARD6A, MED9, MEIS3, PSMC1, TRIM69, AP2B1, SHD, ZNF714, TAMALIN, GGN, FITM2, GARIN5A, VSTM2L, DGKE, MAP3K10, REXO1, MPND, YBX2, ERCC2, SART3, PIK3R2, CAMTA2, PLEKHD1, CTXN2, KCNJ14, CHP1, VPS33B, PABPC1L2B, GP6, POU6F1, TOMM40, CPEB1, UTP4, PPP1R16B, TUBGCP5, DET1, KCNJ4, PARVB, SPRY3, ASXL3, DHRS13, NGB, ANKEF1, HEATR3, NIP7, MXRA7, PLBD2, SERP2, RAD51D, ARL2BP, GIT1, MINK1, APC2, EIF2S3, MEAK7, AMDHD1, ZNF470, LONP1, TMEM63C, SCML2, SLC4A8, EDN3, BCAS3, SPTBN4, RANGRF, HSP90AA1, SMIM17, MTUS2, POLR1G, FADS6, G6PC3, BRCC3, ZNF48, CDYL2, SRSF6, GPR173, ZCCHC18, RALGAPA1, PEG3, IRF2BPL, RABGGTA, CD276, RASL11A, OXGR1, AKAP11, MYZAP, ZC3H12B, ACBD4, ALG1, PRKACA, GFOD2, KCNQ2, ZSCAN5B, WDR4, CA11, TFE3, PRRT2, UNKL, ZNF554, THY1, MSL3, NOP56
Column: elife-70779-fig8-data2.xlsx-Raw_enrichment_results-Unnamed_1170
Caption: of the adjusted p-value of each term. See also Figure 8—source data 1 and **Figure 8—source data 2**  Enrichment results of the genes in the consensus module (colored ‘turquoise’)

Genes (186): ZFP92, ZSCAN5A, CIPC, ERICH6B, WDR45, AKAP1, FLT3, EEF2, PTPRA, ZFP3, TMED8, ZNF267, RFPL2, USP10, RAI1, JMJD6, TERF2, NLE1, MMP24, NOP9, ZSCAN18, FIGNL2, TCEAL1, ZNF714, RTF1, CENPN, OGFOD1, MAPK8IP2, PRKCB, CA10, STS, SMIM17, NDEL1, CBARP, IQSEC2, CTXN2, RAI2, ARHGAP44, NANP, MAP2K5, ELK3, SLC4A8, SYT16, CCDC177, DNAAF9, RTL5, C17orf107, SPRED3, MESP1, SPRY3, FUT1, BRMS1L, SNAP25, AP3B2, PTCHD1, SRSF6, ADGRL1, RASL10B, TRIB3, ZNF835, ZNF493, MEGF8, CPEB1, NRIP1, TNFRSF11A, TMEM74B, SIRAL2, UTP14A, CALM1, LRRC4B, TOX2, ELAVL1, ZNF839, PKNOX1, NUP50, INSYN1, FAM219B, TUBB4A, TBC1D24, MLLT1, NIP7, SEC23B, HTR2A, NGB, CLCN7, SORD, NEURL4, ZSCAN29, PTPRT, ADAM11, KLF16, FAHD1, POLE, SEMA6B, RPA1, CYTH2, ZNF689, PVR, EPS8L1, ZCCHC3, AIRE, FRMPD4, TUBG2, PLK5, DGCR2, GMPR2, MFSD11, VN1R1, SLC32A1, RAB3A, NETO2, EEF1A2, FASN, SV2B, PPP1R12C, RAB39B, MAPK1, BMP2, AR, METTL22, CORO6, RPS6KA6, YIPF2, PKIG, CDKL5, ZNF57, BLTP3B, HPS4, PWWP3B, CDIPT, DUT, MPND, GFOD2, TSPAN7, CX3CL1, HEXIM1, PABPC1L2A, METTL2A, AREL1, NUDT15, KPTN, HDAC5, ZFY, NOL4, LSM14B, ALDH1A2, ENOX1, CCNP, SLC7A1, DMWD, KCTD2, TTPAL, SRC, POLR1G, ACLY, TIGAR, SPRING1, GRIK4, NCAM2, FAM156A, MAGEL2, RORA, GEMIN7, GGN, ABTB3, LIN7B, NR4A1, NOMO1, MAPK3, THAP11, FOSB, LTBP4, PDE4A, TOX3, HIPK4, SLC7A6, SEZ6, JOSD1, STK24, PRSS36, ZSCAN1, CFAP119, CORO1C, UBXN6, ALG12, RAP2A
Column: elife-70779-fig8-data2.xlsx-Raw_enrichment_results-Unnamed_1171
Caption: of the adjusted p-value of each term. See also Figure 8—source data 1 and **Figure 8—source data 2**  Enrichment results of the genes in the consensus module (colored ‘turquoise’)

Paper: PMC9005191 (part 102 of 167)
